Paper: PMC7240851
Gene lists read by software from the paper's tables and supplementary files (Rummagene). Names were converted to human gene symbols, whatever the organism studied; row order is not kept.

Column: CTM2-10-353-s003.xlsx-Table_S3-Gene
Caption: SUPPORTING INFORMATION  Click here for additional data file
Genes (249): ABL1, ADGRA2, AKT1, AKT2, AKT3, ALOX12B, AMER1, APC, APCDD1, AR, ARID1A, ARID2, ASXL1, ATM, ATR, ATRX, AURKA, AURKB, AXL, BAP1, BARD1, BCL2, BCOR, BCORL1, BLM, BRAF, BRCA1, BRCA2, BRIP1, BTK, CARD11, CASP8, CBL, CCN6, CCND1, CCND2, CCND3, CCNE1, CD79B, CDC73, CDH1, CDK12, CDK6, CDK8, CDKN1B, CDKN2A, CDKN2B, CEBPA, CHEK1, CHEK2, CHUK, CIC, CRBN, CREBBP, CRLF2, CSF1R, CTCF, CTNNA1, CTNNB1, CUL4A, CYP17A1, DAXX, DIS3, DNMT3A, DOT1L, EGFR, EMSY, EP300, EPHA3, EPHA5, EPHB1, ERBB2, ERBB3, ERBB4, ERG, ESR1, ETV1, ETV4, ETV6, EZH2, FANCA, FANCC, FANCD2, FANCE, FANCG, FANCI, FANCL, FANCM, FAT3, FBXW7, FGF10, FGF12, FGF14, FGF19, FGF23, FGF3, FGF4, FGF6, FGFR1, FGFR2, FGFR3, FGFR4, FLT1, FLT3, FLT4, GATA3, GNA11, GNA13, GNAQ, GNAS, GRIN2A, GSK3B, HGF, HLA-A, IDH2, IGF1, IGF1R, IGF2, IKBKE, IKZF1, IL7R, INHBA, IRS2, JAK1, JAK2, JAK3, JUN, KAT6A, KDM5A, KDM5C, KDM6A, KDR, KEAP1, KIT, KLHL6, KMT2A, KMT2D, KRAS, LRP1B, MAP2K1, MAP2K2, MAP2K4, MAP3K1, MAP3K13, MCL1, MDM2, MDM4, MED12, MEF2B, MEN1, MET, MITF, MLH1, MRE11, MSH2, MSH6, MTOR, MUTYH, MYC, MYCL, MYD88, NBN, NCOR1, NF1, NFE2L2, NKX2-1, NOTCH1, NOTCH2, NOTCH3, NOTCH4, NPM1, NRAS, NSD1, NTRK1, NTRK2, NTRK3, NUP93, PAK3, PALB2, PARP1, PARP2, PARP4, PAX5, PBRM1, PDGFRA, PDGFRB, PDK1, PIK3C2G, PIK3C3, PIK3CA, PIK3CG, PIK3R1, PIK3R2, PMS2, PPP2R1A, PRDM1, PRKAR1A, PRKDC, PTCH1, PTEN, PTPN11, RAD50, RAD51B, RAD51C, RAD52, RARA, RB1, REL, RET, RICTOR, RNF43, ROS1, RPA1, RPTOR, RUNX1, RUNX1T1, SETD2, SF3B1, SMAD2, SMAD4, SMARCA4, SMARCD1, SMO, SOCS1, SPEN, SPOP, SRC, STAG2, STAT4, STK11, SYK, TBX3, TENT5C, TET2, TGFBR2, TIPARP, TMPRSS2, TNFAIP3, TNFRSF14, TOP1, TP53, TRRAP, TSC1, TSC2, TSHR, VHL, WT1, ZNF217, ZNF703

Column: CTM2-10-353-s003.xlsx-Table_S4-Gene
Caption: SUPPORTING INFORMATION  Click here for additional data file
Genes (131): ABL1, ADGRA2, AKT2, AKT3, ALOX12B, APC, AR, ARID1A, ASXL1, ATM, ATR, ATRX, BARD1, BCL2, BCOR, BCORL1, BLM, BRAF, BRCA1, BRCA2, CARD11, CASP8, CBL, CCN6, CDC73, CDH1, CDK12, CHUK, CIC, CRBN, CREBBP, CSF1R, CTNNA1, CTNNB1, CYP17A1, DAXX, DIS3, DOT1L, EGFR, EP300, EPHA3, EPHA5, EPHB1, ERBB2, ERBB3, ERBB4, ESR1, ETV6, FANCA, FANCC, FANCL, FANCM, FAT3, FBXW7, FGF10, FGF23, FGFR1, FGFR4, FLT1, FLT4, GNAS, GRIN2A, GSK3B, IGF1R, IGF2, IKZF1, IRS2, JAK2, JUN, KAT6A, KDM5A, KDM6A, KDR, KEAP1, KMT2A, KMT2D, KRAS, LRP1B, MAP2K4, MAP3K13, MED12, MET, MSH6, MTOR, NCOR1, NF1, NOTCH1, NOTCH2, NOTCH3, NSD1, NTRK1, NTRK2, NTRK3, NUP93, PALB2, PARP4, PBRM1, PDGFRA, PDGFRB, PIK3C2G, PIK3C3, PIK3CA, PIK3R1, PIK3R2, PRKDC, PTCH1, PTEN, RB1, REL, RET, ROS1, RPTOR, RUNX1T1, SMAD2, SMAD4, SMARCA4, SMARCD1, SMO, SPEN, STK11, SYK, TET2, TGFBR2, TIPARP, TNFRSF14, TP53, TRRAP, TSC1, TSC2, TSHR, ZNF217

Column: CTM2-10-353-s003.xlsx-Table_S5-gene
Caption: SUPPORTING INFORMATION  Click here for additional data file
Genes (7): ARID1A, BCOR, CDH1, PIK3CA, PIK3R1, SMAD4, TP53

Column: CTM2-10-353-s003.xlsx-Table_S6-Gene
Caption: SUPPORTING INFORMATION  Click here for additional data file
Genes (15): ATM, CBL, CHEK1, FAT3, FGF19, FGF3, FGF4, FGFR1, JAK2, KMT2A, MRE11, MYC, NBN, RUNX1T1, WT1

Column: CTM2-10-353.nxml--Unnamed_0
Caption: The results of NGS analyses revealed that the top **1**  Comparison of the top 10 genes in EBVaGC with EBVnGC in our study and EBVaGC dataset in TCGAGeneARID1APIK3CALRP1BSMAD4TP53KMT2DSMARCA4BCORPIK3R1FAT3
Genes (10): ARID1A, BCOR, FAT3, KMT2D, LRP1B, PIK3CA, PIK3R1, SMAD4, SMARCA4, TP53
